Paper: PMC6305638
Source: Rummagene, which extracts columns of genes from supplementary tables. Genes are given as human symbols even where the study used another organism, and not in the table's order.

Column: MGG3-6-1041.nxml--Gene
Caption: of these patients a positive result was found, and 44 variants were identified. In **2**  Variants identified by multigene panel testingHeterozygous variantsLAMA2CFTRSCN1ATSC2NF1RB1FBN1SOS1WT1Homozygous variantsMMACHCBCKDHBGALNSSGCGJAK3LAMA3Hemizygous variantsDMDSLC6A8GJB1
Genes (18): WT1, GJB1, SCN1A, SGCG, LAMA3, JAK3, GALNS, SOS1, LAMA2, MMACHC, FBN1, DMD, BCKDHB, RB1, TSC2, CFTR, SLC6A8, NF1
